Paper: PMC5974201 (part 1 of 2)
Source: Rummagene, which extracts columns of genes from supplementary tables. Genes are given as human symbols even where the study used another organism, and not in the table's order.

Column: fnagi-10-00153.nxml--Gene
Caption: Table **3**  Module hub genes in aging and ADTFEBEZRTCF7L1SOX9TYROBPTREM2C1QsTGFB1ITGB2MSNCLIC1IFITM2TNFRSF1AUCHL1SNAP91PAK3NDUFAB1YWHAZSYNJ1ATP6AP2
Genes (19): ATP6AP2, CLIC1, EZR, IFITM2, ITGB2, MSN, NDUFAB1, PAK3, SNAP91, SOX9, SYNJ1, TCF7L1, TFEB, TGFB1, TNFRSF1A, TREM2, TYROBP, UCHL1, YWHAZ

Column: Data_Sheet_1.XLS-Young_vs_Ageing_Up-Node1
Caption: Data Sheet **S1**  Up-regulated and down-regulated interactions of young vs. aging, aging vs. AD and young vs. AD  Click here for additional data file
Genes (392): A2M, ABCC3, ABL1, ABLIM3, ACD, ACTB, ACTN1, ADM, ADRB2, AEBP2, AFF1, AGPAT1, AKT1, AKTIP, ALB, ALG3, ANP32A, ANXA1, ANXA2, ANXA7, AOX1, AP1M2, AP2A1, APLNR, APLP1, APOE, APP, ARF6, ARHGEF12, ARL6IP5, ARRB2, ATN1, ATP5F1B, ATP5IF1, ATP5MC1, ATP6V0D1, BCL2, BCL6, BGN, BHLHE40, BMP2, BRCA1, BTLA, C3, CAPN2, CARD8, CATSPERT, CAV1, CBL, CBS, CBX5, CCDC85B, CCHCR1, CCK, CCL20, CCN2, CCND3, CCNK, CD4, CD44, CD59, CDC45, CDK2AP2, CDK4, CDK5RAP3, CDKN1A, CDS2, CEBPA, CEBPB, CEBPD, CENPA, CHAF1A, CHGB, CNR1, COL16A1, COL2A1, COL8A2, COMT, COPB2, COPS6, CPNE2, CRHBP, CRHR2, CRMP1, CSF1R, CSNK2A1, CTBP1, CTCF, CTNNB1, CTTNBP2NL, CWC27, CX3CR1, CXCL1, CXCR4, CYFIP1, CYP2D6, CYTH1, DAG1, DDA1, DDB1, DKK1, DOLPP1, DVL2, DYNLL1, E2F6, EBF1, EDN1, EGFR, EGR1, EHHADH, EIF3A, ELF1, ELK4, EMD, EP300, ERCC2, ESR1, ETS1, EXOC8, EXT2, FAM107A, FAM171A1, FBXO5, FCRL3, FDFT1, FECH, FGF1, FGF2, FGF23, FGFR1, FGR, FKBP1A, FLNA, FMOD, FOS, FOSL2, FOXA1, FTH1, FYN, GADD45A, GAPDH, GAST, GDNF, GFAP, GJA1, GLA, GLI2, GMNN, GNA12, GNAS, GOPC, GPX1, GRM5, GZF1, HADHA, HADHB, HBB, HDAC3, HDAC5, HIF1A, HLA-A, HLA-B, HLA-C, HLA-DRA, HMGN3, HMOX1, HNF4A, HOMER3, HSF1, HSP90AA1, HSPB1, HSPG2, ID1, ID2, IGF1, IGF1R, IGSF21, IL13, IL1B, ILK, INHBA, INPP5D, INTS10, IRAK1, IRF1, IRF9, IRS2, ITGAM, ITGB2, ITGB4, ITPKB, JAK1, JAK2, JUN, JUNB, JUND, KDM1A, KRTAP4-12, LAPTM5, LDHA, LPL, LTBP1, MAD1L1, MAFF, MAFG, MAFK, MAN2A2, MAOB, MAP2K1, MAP2K5, MAPK11, MAPK12, MAPK3, MARK4, MAX, MED23, MED26, MED6, MEPCE, METAP2, MGST1, MMP7, MMP9, MRPL24, MRTO4, MTA1, MTHFD2, MYC, NCOA1, NCOR2, NDN, NFASC, NFATC2, NFE2L2, NFKBIA, NFYA, NHERF1, NIF3L1, NOC4L, NOS1, NOTCH1, NPL, ODC1, OPRM1, PABPC1, PAX5, PBX3, PEA15, PFKP, PI4KA, PKN1, PLA2G4A, PLCD3, PLK1, PLSCR1, POLD2, PPP1CA, PPP1CC, PPP2CA, PPP2R5D, PRKACA, PRKCA, PSAP, PSMC5, PTEN, PTK2B, PTPN12, PTPRE, RABAC1, RAD21, RB1, RBM28, RECQL5, REL, RELA, REST, RFX5, RGS20, RPLP0, RPP14, RPS25, RPS6KA1, RTN4, RXRA, RYK, S100A10, SDC2, SDC4, SDCBP, SELL, SELP, SERPINA3, SETDB1, SH3GL3, SHC1, SIAH2, SIN3A, SIRT6, SKI, SKIL, SMAD1, SMAD2, SMAD3, SMAD7, SMAD9, SMARCA2, SMARCB1, SMARCD1, SNIP1, SORT1, SOX9, SP1, SPARC, SPI1, SPP1, SPTAN1, SPTBN2, SRF, SS18L1, STAT1, STAT3, STAT5A, STAT6, STK3, STOM, STX1A, SUMO1, SUZ12, SYK, SYN1, SYNCRIP, TAF1, TAL1, TBP, TCF12, TCF4, TERF1, TEX11, TGFB1, TGFBR1, TGIF1, THAP1, TIMP1, TLE1, TLR3, TLR4, TMSB4X, TNFRSF1A, TNNT1, TP53, TRAF6, TREM2, TRIM25, TRIM28, TRIP6, TSC22D3, TSC22D4, TUBGCP4, TYK2, TYRO3, TYROBP, UBA52, UBB, UBC, UBE2D3, UBE2I, UCHL5, UCN, UPP1, USF2, USP13, USP8, UTP14A, VCAN, VCL, VCP, VEGFA, VHL, VIM, VPS4A, WBP11, WNT10B, XRCC6, YES1, YWHAG, YY1, ZBTB7A, ZEB1, ZFP36, ZFP36L1, ZNF217, ZW10

Column: Data_Sheet_1.XLS-Young_vs_Ageing_Up-Node2
Caption: Data Sheet **S1**  Up-regulated and down-regulated interactions of young vs. aging, aging vs. AD and young vs. AD  Click here for additional data file
Genes (410): ACADS, ACP5, ACTB, ACVR1, ADH1A, ADM, ADRA1D, AEBP2, AFF1, AKT1, ALDH3B2, ANGPT2, ANXA1, APC2, APLNR, APP, ARRB2, ATF4, ATF7, ATG12, ATN1, AURKA, AURKB, B2M, BAG3, BAG4, BANF1, BATF, BAX, BCL2, BCL6, BCR, BDP1, BMP2, BRCA1, BRD1, BTK, C1QA, C3, C5, CALCOCO2, CALML3, CALML6, CASK, CASP3, CASP8, CATSPERT, CBL, CCDC85B, CCL27, CCL4, CCL5, CCNT1, CD14, CD4, CD40LG, CD44, CD63, CD74, CD82, CDC6, CDC7, CDH2, CDK14, CDK4, CDKN1A, CDKN2C, CEACAM1, CEBPA, CEBPB, CEBPD, CEBPG, CENPA, CFL1, CHPF, CHPT1, CNTF, COL1A1, COL3A1, COPS6, CSF1R, CSK, CSRP3, CTBP2, CTCF, CTNNB1, CXCR4, CYFIP1, CYTH1, DAG1, DAPK1, DCN, DDX56, DHRS1, DNAJA3, DYNLL1, E2F4, EBF1, EDN1, EFNB2, EGFR, EGR1, EHHADH, EHMT2, EIF3A, ELF1, ELK4, ELN, ELP1, EMD, ENO1, EP300, EP400, EPB41, ERBB2, ESCO1, ESR1, ETS1, EXOSC6, EXOSC8, EXT2, EZR, FCER1G, FGF1, FGF2, FGFR1, FGR, FKBP1A, FLII, FLNA, FN1, FOS, FOSL1, FOSL2, FOXA1, FOXA2, FTH1, FURIN, FXR2, FYN, G3BP1, GAB2, GADD45A, GADD45B, GAPDH, GATA2, GATAD2A, GGA1, GJA1, GLI3, GLO1, GMNN, GNAI3, GNAZ, GOPC, GPX1, GRB2, GRB7, GTF2F1, HAP1, HDAC1, HDAC3, HEXA, HEYL, HGS, HIF1A, HLA-A, HLA-B, HLA-C, HMGA1, HMGCS1, HMGN3, HMOX1, HNRNPA1, HNRNPAB, HNRNPC, HSPA5, HSPB1, HYAL2, ID3, IGF1, IL2, IL4, ILK, INHBE, IRAK1, IRF3, IRF7, IRS2, ITGA5, ITGB2, ITGB4, ITGB5, ITPKB, JUN, JUNB, JUND, JUP, KAT2A, KCNJ2, KDM5B, KHSRP, KLF6, KLHL12, LAPTM5, LAT, LDHA, LDLR, LPIN1, LPL, LYN, MADCAM1, MAFF, MAFK, MAGED1, MAOB, MAPK11, MAPK3, MAPK7, MAX, MBIP, MCM6, MDH1, MEPCE, MGAT1, MGST1, MITF, MMP14, MSN, MT2A, MTR, MVD, MYC, MYL2, NAGK, NARS1, NCAM1, NCOR2, NEDD4, NEDD8, NEK6, NF2, NFATC3, NFE2L2, NFKB1, NFKBIA, NOTCH4, NPHP4, NPPA, NPR2, NR1H2, NR3C1, NRF1, NUP214, OSGEP, OXSR1, P4HB, PACSIN1, PAK4, PARD6A, PCLAF, PCNT, PDE6D, PFKFB3, PFN1, PGD, PGP, PIK3CA, PIM2, PIM3, PKN1, PLA2G4A, PLAU, PLAUR, PLCD3, PLCG1, PLEC, PLSCR1, PLXNB1, PML, PNPO, POLR2B, PPARG, PPIA, PPP1R15A, PREB, PRKAA2, PRKACA, PRKCA, PRKCD, PRMT1, PRP4K, PRPF40A, PSAP, PSMA4, PSMC5, PSTPIP1, PTAFR, PTGER4, PTPN6, PYCARD, RAB11B, RAB1A, RAB3A, RAB5B, RABAC1, RAC2, RAD21, RAD51, RAD9A, RB1, RBM28, RBM4, RELA, RFX1, RFX5, RHOB, RNF139, RPL35, RPLP0, RPS2, RPS6KA2, RXRA, RYR1, S100A10, S100A6, SCYL3, SDC2, SDCBP, SDHC, SDS, SERPINA3, SETDB1, SGK1, SGPP1, SH2B2, SHC1, SKI, SKIC8, SKP1, SLC4A1, SMAD3, SMAD9, SMARCA4, SNRPG, SOD2, SP2, SPARC, SPI1, SPTAN1, SPTBN2, SPTLC2, SRF, SRGN, STAB2, STAT2, STAT3, STIP1, SYK, TAF1, TAF7, TAL1, TBP, TCF4, TGFB1, TGFBR1, TGIF1, TIMP1, TLE1, TMEM53, TNFRSF14, TNFRSF1A, TNFRSF1B, TNNT1, TNRC6B, TOMM40, TP53, TRAF2, TSC22D3, TSG101, TUBB, TUBGCP4, TYK2, TYROBP, UBC, UBE2D3, UBE2G2, UCN, UGP2, UNC13B, UPF2, UPP1, USF2, USP8, VCAN, VDR, VEGFA, VIM, VWF, WDR45, WNT10B, XRCC6, XRN1, YBX1, YWHAG, ZBTB12, ZBTB7A, ZEB1, ZFP36, ZNF143

Column: Data_Sheet_1.XLS-Young_vs_Ageing_Down-Node1
Caption: Data Sheet **S1**  Up-regulated and down-regulated interactions of young vs. aging, aging vs. AD and young vs. AD  Click here for additional data file
Genes (311): ACSS2, ADCY2, ADORA1, ADRA2C, AGRN, AKAP9, AKT1, ALDOA, ALG3, ANLN, APLP1, APP, AR, ARAF, ARL3, ARL6IP5, ASAH1, ATF2, ATF4, ATG2B, ATN1, ATP5F1A, ATP5F1C, ATP6V0D1, ATXN1, BCL2L1, BMPR2, BRCA1, BTLA, BTRC, BUB3, CALM1, CALR, CAMK2B, CAMK2G, CCDC85B, CCHCR1, CCND1, CCR7, CDC42, CDC73, CDIPT, CDK4, CDS2, CEBPE, CHD8, CHD9, CKAP5, CNR1, COL12A1, COMT, COPS2, COPS4, COPS5, COPS6, COX6C, CRBN, CRH, CRHBP, CRHR1, CRHR2, CRK, CRKL, CSNK2A1, CSNK2B, CTBP1, CTCF, CTNNB1, CWC27, CX3CR1, DAG1, DAZAP2, DCTN2, DDIT3, DGAT1, DLG3, DNM1, DNMT1, DRAP1, DVL1, DYNLL1, E2F1, E2F4, EBF1, EDF1, EGFR, EGR1, EIF3I, ELOC, ENTPD6, EP300, EPB41L3, EPHA4, ESR1, EXOSC10, FAM171A1, FCRL3, FGFR2, FGFR4, FHL2, FKBP1A, FMOD, FN1, FOXO3, FUT8, GATA2, GLI2, GNAI1, GNAO1, GOT1, GPI, GRB2, GSTA4, GSTP1, GSTZ1, GTF2F1, GZF1, H2AX, HDAC2, HDAC3, HDAC5, HMMR, HNF4A, HRAS, HSP90AA1, HSP90AB1, HTT, ID2, IDH3B, IGF1, IL13, ILK, INSR, INTS10, ITGAV, ITPA, ITPKA, JAK2, JUND, KAT5, KCNQ5, KHDRBS1, LIPA, LNX1, MAP1LC3B, MAP3K7, MAPK1, MAPK6, MAPK8, MAPK8IP1, MAPK9, MBP, MCRS1, MDM2, MED23, MIF, MMP1, MMP7, MMP9, MX1, MXI1, MYO5A, NCOR1, NEDD8, NFKB1, NFYB, NGF, NIF3L1, NPY, NR2C2, NR3C1, NRF1, NRIP1, NTRK2, OPRM1, PAFAH1B1, PAK4, PARP1, PAX5, PBX3, PCNA, PDGFRA, PEA15, PFKM, PI4KA, PIK3R1, PLAT, PLCB1, PLCB3, PLG, POLR2I, POLR2L, PPARGC1A, PPP1CB, PPP2CA, PPP3CA, PPP3R1, PRKAA2, PRKACA, PRKAR1A, PRKAR2A, PRKCI, PRKCZ, PRMT1, PRNP, PSEN1, PSMA1, PSMC1, PSME1, PTGDS, PTN, PTPN11, PTPN12, PUF60, RAB3A, RAB3B, RAC1, RAD21, RALA, RBBP4, REST, RET, RFX5, RGS3, RGS4, RHOA, RIPK2, RIT2, RPS6KA2, RPS6KA5, RPS6KB1, RPS6KB2, RUVBL2, SDC1, SETDB1, SGTA, SH2B2, SIN3A, SMAD2, SMAD4, SMAD7, SMPD1, SNAP25, SNAPC5, SNCA, SNTA1, SP1, SRC, SREBF2, SRF, SRRM1, SRRM2, SS18L1, SST, STAT1, STAT2, STAT6, STRN, STX1A, SYN1, SYNJ1, SYT1, TAF1, TBK1, TBP, TBXA2R, TCEA2, TCF12, TGFB3, TNK2, TOLLIP, TRADD, TRAF2, TRAF6, TRIM23, TRIM28, TRPC3, TSG101, TTN, TUBB, TUBB3, TUBGCP4, TYK2, UBA52, UBB, UBC, UBE2D2, UBE2I, UCHL5, UCP2, UGT8, USF2, USP13, USP32, VAMP3, VCP, VDAC1, VLDLR, VPS25, VRK3, XRCC6, YES1, YWHAB, YWHAG, YWHAQ, YWHAZ, YY1, ZNF143, ZNF638, ZW10, ZWINT

Column: Data_Sheet_1.XLS-Young_vs_Ageing_Down-Node2
Caption: Data Sheet **S1**  Up-regulated and down-regulated interactions of young vs. aging, aging vs. AD and young vs. AD  Click here for additional data file
Genes (319): A2M, ABI1, ABL1, ACAT2, ACTB, ADORA1, AGRN, AKAP11, AKAP13, AKAP4, AKT1, AKT1S1, AKT3, ALDH3B2, ANXA7, AP2S1, APP, ARHGEF2, ARSL, ASAH1, ATF2, ATF6, ATP2A2, ATP5F1C, ATP6V0D1, ATXN1, BATF, BCAR1, BCL2L1, BCR, BIRC2, BMPR2, BRAF, BRCA1, BTRC, CA12, CACNA1A, CALM1, CALML3, CALML6, CAMK2B, CAMKK1, CAMKK2, CASK, CCDC85B, CCL27, CCND1, CD2BP2, CDC20, CDC25A, CDC25B, CDC42, CDH10, CDIPT, CDK14, CDK4, CDK5, CDKN1B, CEACAM1, CFL1, CFTR, CHD2, CHD9, CLIC4, CLTB, CNTN2, COL1A2, COPS4, COPS5, COPS6, CREB1, CREBBP, CRH, CRKL, CRTC2, CSNK1A1, CSNK1G3, CSNK2A1, CSNK2B, CTCF, CTNNB1, CXCL9, CYP3A5, DAG1, DCN, DCTN1, DDX5, DHRS1, DLG3, DUSP22, DVL1, DYNLL1, E2F1, E2F4, EBF1, ECHS1, EDF1, EGFR, ELK4, EP300, EPHA4, EPRS1, EPS15, ERBB3, ESR1, EWSR1, EXT2, EZR, FDPS, FEZ1, FGFR2, FHL2, FKBP1A, FN1, FOXA1, FOXO3, FURIN, GAB2, GABARAP, GABARAPL2, GABPA, GALNT14, GATA2, GGT7, GHRH, GIPC1, GJA1, GLI3, GNAI1, GNAO1, GNG2, GOPC, GOT1, GOT2, GP1BA, GRB2, GRB7, GRIN1, GRK5, GRM5, GSK3B, GSTA4, GSTZ1, GTF2B, GTF2F1, H2AX, HDAC2, HDAC5, HNF4A, HRAS, HSP90AA1, HSPA5, IGF1, IKBKG, IRF3, ITGA4, ITGA6, ITPKA, ITPR1, JAK2, JUND, JUP, KCNQ2, KHDRBS1, KIF5B, KIFAP3, KIT, LPL, MAFK, MAGED1, MAP2K4, MAP3K7, MAPK1, MAPK11, MAPK14, MAPK3, MAPK6, MAPK8, MAPK9, MAPT, MARK2, MARK4, MBP, MDFI, MDH1, MDM2, MECP2, MET, MMP2, MMP9, MXI1, MYO7A, NAGK, NCAM1, NFKB1, NFYB, NPY, NR2C2, NR3C1, NUAK1, PAFAH1B1, PAK4, PARP1, PAX5, PBX3, PDGFRA, PDK2, PFN2, PI4KA, PIK3CA, PIK3R1, PIK3R2, PLA2G6, PLCB1, PLCG1, PLD2, POLR2C, POLR2I, PPARA, PPARG, PPARGC1A, PPP1CA, PPP1CB, PPP1CC, PPP2R1A, PRKACG, PRKAR1A, PRKCI, PRKCZ, PRMT1, PRNP, PRP4K, PSEN1, PSMA1, PSMC1, PSME1, PTN, PTPN11, PYGB, RAB3A, RAC1, RAD21, RAF1, RALA, RAN, RAP1GAP, RBBP4, RBX1, RGS3, RNF139, RNPS1, RPH3A, RPS6KA5, RTN4R, RUVBL2, RXRG, RYBP, S1PR1, SCD, SDC1, SETDB1, SF3A2, SH2B2, SH3GL1, SIX5, SKP1, SMAD2, SMAD4, SMARCA5, SNAP25, SNAPC5, SNRPE, SOX10, SP1, SPTAN1, SPTLC2, SRC, SRRM1, SST, STAG2, STX1A, SUFU, SYNJ1, SYT1, SYT9, TAF1, TBP, TCEA2, TCF4, TGFB3, TJP1, TLE1, TNF, TNFRSF21, TNFRSF8, TOMM40, TPM1, TRAF2, TRIM37, TSC1, TSG101, TUBB, TUBB3, UBB, UBC, UBE2G2, UNC13B, VAMP2, VLDLR, VTA1, WASHC3, XRCC6, YWHAB, YWHAE, YWHAG, YWHAQ, YWHAZ, YY1, ZW10

Column: Data_Sheet_1.XLS-Young_vs_AD_Up-Node1
Caption: Data Sheet **S1**  Up-regulated and down-regulated interactions of young vs. aging, aging vs. AD and young vs. AD  Click here for additional data file
Genes (763): A2M, AATF, ABCA1, ABCC3, ABL1, ABLIM3, ABRAXAS1, ACAA1, ACACB, ACTB, ACTN4, ADAM15, ADAM2, ADH5, ADM, ADRB2, AEBP2, AFF1, AGFG2, AGT, AHCYL1, AKAP3, AKT1, AKTIP, ALB, ALCAM, ALDH18A1, ALG3, ALOX5, ANG, ANLN, ANP32A, ANXA1, ANXA2, ANXA5, ANXA7, AOX1, AP1M2, APOBEC3C, APOE, AR, ARF1, ARF6, ARHGDIB, ARHGEF1, ARHGEF12, ARIH2, ARNT, ARRB1, ARRB2, ARSK, ASCC2, ASS1, ATF4, ATF7IP, ATG7, ATM, ATN1, ATP2A1, ATP5MC2, ATP5MF, ATP6V1B1, B2M, BATF, BAZ1B, BCAP31, BCL11A, BCL2, BCL6, BCL7C, BCLAF1, BGN, BHLHE40, BIRC2, BLOC1S1, BLOC1S3, BMP2, BNIP3L, BNIPL, BRCA1, BTG2, C3, C3AR1, C5AR1, CA2, CALCOCO2, CALR, CANX, CAPN2, CARD8, CAST, CATSPERT, CAV1, CBL, CBS, CBX5, CCHCR1, CCL20, CCL5, CCN1, CCN2, CCNA2, CCND3, CCNK, CD4, CD44, CD59, CD74, CD81, CD99, CDC37, CDC42SE1, CDC45, CDC7, CDH2, CDH5, CDK2, CDK2AP2, CDK4, CDK5RAP1, CDK5RAP3, CDKN1A, CDKN1B, CDKN2C, CEBPA, CEBPB, CEBPD, CEL, CENPA, CENPF, CFLAR, CHAF1A, CHD2, CHD4, CLDN5, CLINT1, CLU, CNBP, CNR1, CNTF, COL5A2, COL8A2, COMT, COPB2, COX5B, CP, CPNE1, CPNE2, CREB1, CREB3L2, CREBBP, CRHR2, CRLF1, CRYAB, CSF1R, CSNK1A1, CSNK2B, CTBP2, CTCF, CTNNA1, CTNNB1, CTNND2, CTSB, CTSS, CTTNBP2NL, CX3CR1, CXCL1, CXCR4, CYFIP1, CYP1A1, CYP27A1, CYP2C19, CYP2D6, CYP3A4, CYP4A11, CYP7A1, CYTH1, DAG1, DAZAP2, DDAH2, DDB1, DDC, DDX17, DGAT1, DISC1, DKK1, DLG1, DNM2, DOLPP1, DOT1L, DRD4, DUSP1, DVL2, E2F1, E2F4, E2F6, EBF1, EDN1, EEF1A1, EEF1D, EGFR, EHHADH, EIF3A, ELAVL1, ELF1, ELK4, ELOB, ELP1, ELP4, EMD, ENO1, EP300, EPS8, ERBB2, ERCC2, ESR1, ESRRA, ETS1, EWSR1, EXOC4, EXOSC10, EXOSC2, EZR, FADS2, FAM107A, FANCC, FANCG, FBH1, FBXL3, FBXO5, FDFT1, FGF1, FGF2, FGFR1, FGR, FHL3, FLG, FLNA, FN1, FOS, FOSL2, FOXA1, FOXO1, FOXO3, FPR1, FTH1, FTL, FURIN, FYN, FZD5, FZD7, GABPA, GADD45A, GAPDH, GAST, GATA1, GATA2, GDI2, GDNF, GFAP, GGA1, GJA1, GLA, GLI2, GLP1R, GLUD1, GMNN, GMPR2, GMPS, GNA12, GNA13, GNAI3, GNRH1, GNRHR, GOPC, GPX1, GRK7, GSN, GSTM1, GSTP1, GTF2B, GTF3C1, H2AX, H2BC21, HADHA, HADHB, HAP1, HAX1, HBB, HCFC1, HCRT, HDAC1, HDAC3, HDAC4, HDAC5, HERPUD1, HIF1A, HIPK1, HIPK2, HK2, HLA-A, HLA-B, HLA-C, HLA-DRA, HMGB1, HMGCL, HMGN3, HMOX1, HNF4A, HNRNPAB, HOMER3, HRK, HSD17B8, HSD3B2, HSF1, HSP90AA1, HSP90B1, HSPB1, HSPG2, ID1, ID3, IER3, IFITM2, IGBP1, IGF1R, IKBKB, IKBKG, IL13, IL18, IL4R, IL6ST, ILF3, ILK, IMPDH2, INPP5D, INPPL1, IPO8, IRAK1, IRF1, IRF8, IRF9, IRS2, ITGAM, ITGAV, ITGB2, ITGB4, ITGB5, ITM2B, ITPK1, ITPKB, JAK1, JAK2, JUN, JUNB, JUND, KAT2A, KAT2B, KAT5, KCNH4, KCNJ2, KCNJ8, KDM3A, KDSR, KLF6, KNG1, KRTAP4-12, LAMP1, LAPTM5, LAS1L, LASP1, LCP1, LDB3, LEP, LGALS3, LMNA, LPAR2, LPL, LRP1, LRP2, LRP6, LRPPRC, LRRK1, LTF, LYAR, MAFF, MAFG, MAFK, MAGEA11, MAN2A2, MAOB, MAP3K11, MAP3K2, MAP3K5, MAP3K7, MAP4K4, MAPK11, MAPK12, MAPK14, MAPK3, MAT2A, MAX, MDFI, MED12, MED23, MED26, MEF2A, MEPCE, MGST1, MIS12, MME, MMP1, MMP7, MMP9, MPP3, MSN, MTA1, MTHFD2, MTNR1B, MTR, MUC1, MVP, MXI1, MYC, MYLK, MYO6, NAGK, NCAM1, NCOA1, NCOR1, NCOR2, NEBL, NEDD4, NEK6, NFASC, NFATC2, NFATC3, NFE2, NFE2L1, NFE2L2, NFKB1, NFKBIA, NFKBIB, NGF, NHERF1, NHERF2, NMT1, NOC4L, NOS1, NOTCH1, NPL, NR2C2, NR3C1, NRAS, NRF1, ODC1, OLIG2, OPRM1, OXSR1, PABPC1, PAK4, PARD3, PARK7, PAX3, PAX5, PBX3, PCBP1, PCNA, PDCD11, PDCD6IP, PDE4B, PEA15, PFKL, PFKP, PFN1, PI4KB, PIK3CA, PIK3R1, PIM2, PINX1, PKM, PKN1, PLA2G4A, PLAU, PLCB3, PLCD3, PLCD4, PLCG1, PLD2, PLEKHF2, PLK1, PLSCR1, PMM1, PMVK, PNP, POLR2C, POLR2G, POLR2J, POMC, POT1, POU2F2, PPARD, PPP1CA, PPP1CC, PPP4C, PRDX1, PRDX6, PRKCA, PRKCH, PRKG1, PRKX, PRPF3, PRPF40A, PSAP, PSMC5, PSMD4, PSME1, PSTPIP1, PTAFR, PTBP1, PTCD3, PTEN, PTPN12, PTPRE, PUF60, PXN, PYGB, RAB13, RAB27A, RAB2A, RABGEF1, RAC1, RAC2, RAD21, RAF1, RALA, RAMP1, RB1, RBBP4, RBL2, RBM17, RBM28, RBPMS, RECQL5, REL, RELA, REST, RFX5, RGPD5, RGS2, RGS20, RHOA, RHOB, RIBC2, RING1, RIPK2, RNF114, ROCK1, RPL11, RPL12, RPL23A, RPL37, RPL9, RPLP0, RPLP1, RPS16, RPS18, RPS19, RPS2, RPS25, RPS6, RPS6KA1, RPS6KA5, RPS6KB1, RSPRY1, RTN4, RXRA, RYK, S100A1, S100A10, S100A8, S1PR1, SALL1, SAT1, SDC2, SDC4, SDCBP, SDHC, SELE, SELL, SELP, SERPINA3, SETDB1, SFN, SGK1, SGTA, SH2B2, SH3GL1, SH3GL3, SH3KBP1, SHC1, SHH, SIAH2, SIN3A, SIN3B, SIRT6, SIX5, SKAP1, SKI, SKIL, SLN, SMAD1, SMAD2, SMAD3, SMAD4, SMAD7, SMAD9, SMARCA2, SMARCB1, SMARCC1, SMARCD1, SMC3, SMURF1, SNIP1, SNRPA, SNRPD2, SNX9, SORBS3, SORT1, SOS1, SOX9, SP1, SPARC, SPARCL1, SPHK1, SPI1, SPN, SPP1, SPRY2, SPTAN1, SREBF1, SRF, SRRM1, SRRM2, SS18L1, SSB, STAT1, STAT2, STAT3, STAT5A, STAT6, STK11, STK3, STOM, STX4, STX8, SUMO4, SUZ12, SYK, TAF1, TAL1, TARDBP, TAT, TBK1, TBP, TCEA1, TCF12, TCF4, TERF1, TEX11, TFAP2A, TGFB1, TGFBR1, TGIF1, TGM2, TIMP1, TJP1, TJP2, TLR3, TLR4, TMSB4X, TNFAIP3, TNFRSF1A, TNFRSF25, TNNI2, TNNT1, TNPO1, TOB1, TP53, TP53BP2, TPT1, TRADD, TRAF2, TRAF4, TRAF6, TRH, TRIM22, TRIM26, TRIM27, TRIM28, TRIM29, TRIP10, TRIP13, TRIP6, TSC1, TSC2, TSC22D3, TSC22D4, TSG101, TUBA1A, TUBGCP4, TXNIP, TYK2, TYROBP, U2AF2, UBA52, UBC, UBE2D3, UBE2E1, UBE2I, UBE2L3, UBR5, UCN, UNC119, UPP1, USF1, USF2, USP1, USP21, USP22, USP4, USP8, UTP14A, VAV1, VCAN, VCL, VCP, VEGFA, VHL, VIM, VPS11, VPS37C, VPS4A, WDR48, WWP1, XPC, XRCC6, XRN1, YBX1, YES1, YY1, ZAP70, ZBTB16, ZBTB25, ZBTB33, ZBTB7A, ZEB1, ZFP36, ZFP36L1, ZNF143, ZNF217, ZNF354A, ZNF408, ZW10

Column: Data_Sheet_1.XLS-Young_vs_AD_Up-Node2
Caption: Data Sheet **S1**  Up-regulated and down-regulated interactions of young vs. aging, aging vs. AD and young vs. AD  Click here for additional data file
Genes (822): A2M, AATF, ABCA1, ABCC8, ABI1, ABI3, ABL1, ACAA1, ACACB, ACADL, ACADM, ACADS, ACP5, ACSL1, ACSS2, ACTB, ACTL6A, ACTN1, ACTN4, ADAM15, ADCY6, ADH1A, ADM, ADRA1D, ADRB2, AEBP2, AFF1, AGRP, AKAP13, AKAP3, AKR1C4, AKT1, ALDH1L1, ALDH3B2, ANAPC5, ANGPT2, ANXA1, ANXA2, ANXA5, ANXA7, AOX1, AP1B1, AP4E1, APC, APC2, APLNR, APOA1, AR, ARAF, ARF1, ARHGAP22, ARHGDIB, ARHGEF1, ARID1B, ARRB1, ARRB2, ASCC2, ATF3, ATF4, ATF7, ATF7IP, ATG12, ATN1, ATP2A1, ATP5ME, ATP5MF, ATP6V1B1, ATP6V1E2, ATXN7, AURKA, AURKB, B2M, BAG3, BANF1, BATF, BCAR1, BCL2, BCL2L1, BCL6, BCL7C, BCLAF1, BCR, BDP1, BHLHE40, BLK, BMP7, BMPR1B, BRD1, BRD8, BTK, C1QA, C3, C5, CACNA1A, CADM1, CALCOCO2, CALML3, CALML6, CAMK2G, CANX, CAPN2, CASP3, CASP8, CATSPERT, CAV1, CBL, CCL2, CCL5, CCN1, CCNA2, CCNT1, CCNT2, CCR5, CD14, CD36, CD4, CD40, CD44, CD59, CD63, CD74, CD81, CD82, CDC45, CDC6, CDH2, CDK2, CDK4, CDK9, CDKN1A, CDKN2C, CDSN, CEACAM1, CEBPA, CEBPB, CEBPD, CEBPG, CENPA, CEP76, CFLAR, CFTR, CHD2, CHPF, CHPT1, CLCF1, CLDN5, CLU, CNBP, CNTF, COL17A1, COL1A1, COL1A2, COL2A1, COMMD1, COPS6, CPNE1, CREB1, CREBBP, CRLF1, CRYAA, CRYAB, CSF1R, CSF3R, CSK, CSNK1A1, CSNK1D, CSNK1E, CSRP1, CSRP3, CST3, CTBP1, CTBP2, CTCF, CTNNA1, CTNNB1, CTSK, CTTN, CUL4A, CXCL13, CXCL2, CXCR4, CXXC5, CYFIP1, CYP1A2, CYP27A1, CYP4A11, CYP7A1, CYTH1, DAG1, DAPK1, DCAF11, DCC, DCN, DDB1, DDOST, DDR2, DDX17, DDX56, DGKB, DHFR, DHRS1, DIAPH1, DIAPH3, DKK1, DLG1, DMD, DNAJA3, DNAJC7, DNM2, DPF2, DPP4, DPYSL2, DRD3, DRD4, DUSP1, DVL3, DYNLT1, E2F4, E2F6, EBF1, EDN1, EED, EEF1A1, EEF1D, EGF, EGFR, EGR1, EHHADH, EHMT2, EIF3B, EIF3I, ELF1, ELK1, ELK4, ELP1, EMD, ENO1, EP300, EP400, EPB41, EPHB1, ERBB2, ESCO1, ESR1, ESRRA, ESS2, ETS1, EWSR1, EXOC3, EXOSC4, EXOSC6, EXOSC8, EXT2, EZR, F3, FADS2, FAM107A, FANCG, FBXL3, FBXW11, FCER1G, FDFT1, FGF1, FGF2, FGFR2, FGFR4, FGR, FHL3, FLI1, FLII, FLNA, FN1, FOS, FOSL2, FOXA1, FOXA2, FOXO1, FOXO3, FTH1, FURIN, FXR1, FXR2, FYN, G3BP1, GAB2, GABARAPL2, GABPB2, GABRB1, GADD45A, GADD45B, GAK, GAPDH, GATA1, GATA2, GATAD2A, GCLC, GCLM, GDI1, GFAP, GGA1, GJA1, GLI3, GLO1, GMNN, GNA12, GNA13, GNAI2, GNAI3, GNB2, GNG12, GOPC, GPX1, GRB7, GRIN2B, GRIN3A, GSN, GSTM2, GSTP1, GTF2B, GTF2F1, HADHB, HAP1, HCLS1, HDAC1, HDAC3, HDAC4, HDAC5, HEXA, HEYL, HGS, HIF1A, HIPK1, HIPK2, HK2, HLA-A, HLA-B, HLA-C, HLA-DRA, HMG20B, HMGB1, HMGCS2, HMGN3, HMOX1, HNF4A, HNRNPA1, HNRNPAB, HNRNPC, HNRNPL, HNRNPU, HNRNPUL1, HOXC13, HSD17B8, HSP90AA1, HSP90B1, HSPA5, HSPA9, HSPB1, HSPB8, HSPG2, HYAL2, IAPP, ICAM1, ID1, ID3, IFITM2, IFNAR2, IKBKB, IKBKG, IL16, IL18, IL1B, IL2, IL20, IL4, IL6, IL6ST, ILK, IMPDH2, INHBE, INO80, INPP5D, INPPL1, INTS11, IQGAP2, IRAK1, IRF1, IRF3, IRF7, IRF8, IRS2, ITGA5, ITGA6, ITGA7, ITGAV, ITGB1, ITGB2, ITGB4, ITGB5, ITPK1, ITPKB, JAM2, JUNB, JUND, JUP, KAT2A, KAT2B, KAT5, KCNH4, KCNJ2, KCNJ8, KEAP1, KHK, KHSRP, KIF13A, KIF13B, KLF1, KLF6, KLHL12, KNG1, KPTN, KRTAP4-12, LAMP1, LAP3, LAPTM5, LASP1, LCK, LDLR, LEMD3, LMNA, LPIN1, LPL, LRP1, LYN, MADCAM1, MAFB, MAFF, MAFK, MAGEA11, MAGI2, MAOB, MAP1LC3B, MAP3K5, MAPK11, MAPK14, MAPK3, MAPK7, MAVS, MAX, MCM5, MDFI, MEPCE, MGAT1, MGMT, MGST1, MITF, MLH1, MME, MMP2, MMP7, MMP9, MORF4L1, MORF4L2, MPDZ, MSN, MT2A, MTA1, MTA3, MTR, MVD, MXI1, MYBPC1, MYC, MYD88, MYL2, MYLK, MYO10, MYO1C, MYO7A, MYOD1, MYPN, NAA38, NAGK, NARS1, NCAM1, NCF2, NCOA1, NCOA4, NCOA5, NCOR2, NEBL, NEDD4, NEK6, NEK9, NF2, NFATC1, NFATC2, NFATC3, NFE2, NFE2L2, NFKB1, NFKB2, NFKBIA, NFYB, NHERF2, NLRP1, NOS2, NOTCH1, NPAS2, NPFF, NPHP4, NPPA, NPR2, NR1H2, NR1H4, NR2C2, NR3C1, NRF1, NRP2, NSMAF, NUDT3, NUP214, ODC1, ORMDL3, OSBPL1A, OSGEP, OXSR1, P2RX7, P4HB, PABPC1, PABPC4, PAK2, PAK4, PARD3, PARD6A, PAWR, PAX5, PBX3, PCBD1, PCF11, PCK1, PCLAF, PCNA, PCNT, PDE6D, PDGFRB, PDK2, PDK4, PDZK1, PFKFB3, PFN1, PGD, PGM3, PGS1, PHGDH, PIK3CA, PIK3R1, PIM2, PIM3, PKN1, PKP2, PLA2G4A, PLAU, PLB1, PLCB3, PLCD1, PLCG1, PLD2, PLEC, PLIN1, PLSCR1, PLTP, PLXNB1, PML, PNN, PNPLA2, PNPO, POLR2A, POMC, POU2F2, PPA1, PPARA, PPARD, PPARG, PPP1CC, PPP1R16A, PPP2CB, PRDX1, PREB, PRKCA, PRKCD, PRKD2, PRP4K, PRPF3, PRPF40A, PSAP, PSMA2, PSMC5, PSTPIP1, PTAFR, PTBP1, PTGER4, PTK2, PTPRA, PUF60, PXN, RAB5A, RAB5B, RAC2, RAD21, RAD51, RAD9A, RALGDS, RAMP1, RARA, RASA1, RASD1, RB1, RBM15, RBM17, RBM28, RCC1, RELA, REN, REST, RFC4, RFX1, RFX5, RGS20, RHOA, RHOQ, RING1, RNF139, RPAP1, RPL11, RPL23A, RPL27, RPL30, RPL32, RPLP0, RPLP1, RPS16, RPS18, RPS19, RPS2, RPS25, RPS3, RPS6, RPS6KA2, RPS6KA5, RTN4, RUVBL1, RUVBL2, RXRA, RYR1, S100A10, S100A6, S100A8, S100A9, SAT1, SCAMP2, SCNN1B, SCP2, SCYL3, SDC2, SDC4, SDCBP, SDHC, SEC61B, SELE, SELL, SERPINE1, SETDB1, SF3A2, SGK1, SGPP1, SGPP2, SH2B2, SHC1, SIN3A, SIN3B, SIRT1, SIX5, SKI, SKIL, SLC11A2, SLC27A6, SLC4A1, SMAD1, SMAD2, SMAD3, SMAD4, SMAD9, SMO, SMPD2, SNAPIN, SNRNP70, SNRPA, SNRPG, SNX9, SOD2, SORBS3, SOS1, SOX10, SOX9, SP1, SP2, SPARC, SPHK1, SPI1, SPTAN1, SPTLC2, SREBF2, SRF, SRGN, SRRM2, ST3GAL2, STAB2, STAT1, STAT2, STAT3, STAT6, STIP1, STK11, STX8, SULT1E1, SUMO4, SYK, SYT9, TAF1, TAF7, TAL1, TBCB, TBP, TCF12, TCF4, TGFB1, TGFBR1, TGFBR2, TGIF1, TGM2, TIMP1, TIRAP, TJP1, TK1, TLE1, TMEM53, TMSB4X, TNF, TNFAIP3, TNFRSF14, TNFRSF1A, TNFSF11, TNK2, TNNI2, TNNI3, TNNT1, TNPO1, TNRC6B, TOB1, TOM1L1, TOMM40, TP53, TPD52L1, TRAF2, TRAF6, TRIM26, TRIM28, TRIP13, TRIP6, TRPC6, TRPV4, TSC2, TSC22D3, TSG101, TTK, TUBGCP2, TUBGCP4, TUFM, TXLNB, TYK2, UBA1, UBA52, UBC, UBE2D3, UBE2G2, UBE2I, UBR5, UCKL1, UCN, UGP2, UNC119, UPF2, UPP1, USF2, USP1, USP8, VAMP3, VCAN, VCL, VCPIP1, VDR, VIM, VIPR1, WASF2, WNK1, WNT2, XPC, XRN1, YAP1, YBX1, YES1, ZBTB12, ZBTB16, ZBTB33, ZBTB7A, ZEB1, ZFP36, ZFP36L1, ZNF143, ZNF217, ZNF354A, ZNF592
